Paper: PMC7810875
Gene lists read by software from the paper's tables and supplementary files (Rummagene). Names were converted to human gene symbols, whatever the organism studied; row order is not kept.

Column: 41467_2020_20479_MOESM4_ESM.xlsx-Fig_6D_E-Figure_6D_E; 41467_2020_20479_MOESM4_ESM.xlsx-Fig_6D_E-Unnamed_12; 41467_2020_20479_MOESM4_ESM.xlsx-Fig_6D_E-Unnamed_24
Genes (18): C6 ACKR2 NDUFA2 C9 C3 UBA7 SEMA4D DIO2 TWF1 CENPX C4A DIO3 C2 MAB21L3 C7 C5 CD80 PLEKHM1
